Paper: PMC4784738
Gene lists read by software from the paper's tables and supplementary files (Rummagene). Names were converted to human gene symbols, whatever the organism studied; row order is not kept.

Column: pone.0151284.s003.xlsx-retaind_DE_log2FC-Unnamed_1
Caption: down-regulated genes in SS, with log 2 (fold change) ranging from -5.5 to 4.2 (**S3 Table**)  The Ensembl ID, Gene Symbol and log 2 (fold change) of DE genes.(XLSX)  Click here for additional data file
Genes (58): BCAT1 CCK CCL19 CCL21 CCR7 CD180 CD19 CD22 CD69 CD79A CD79B CDKN1C CILP COL17A1 CXCL13 EHD3 ELL3 EVPL FCMR FCN2 FCRLA GAS1 GIMAP5 HSPB6 IL2RA IRAG2 KLHL6 LAMP3 LEF1 LIMD2 LOXL1 LTB MMP16 MS4A1 MXRA8 PLA2G2A PNPLA2 PODN POU2AF1 RASGRP2 RGS13 RGS2 RHOH RIPOR2 S100A12 S100A8 S100A9 SASH3 SEMA7A SFRP2 SH2D1A SIT1 SPOCK2 SPP1 TCF7 THEMIS TIMD4 TRAF3IP3
